Gene lists read by software from the paper's tables and supplementary files (Rummagene). Names were converted to human gene symbols, whatever the organism studied; row order is not kept.

Genes (25): ACACA AKR1B1 ALDH1B1 ALDH6A1 ARCN1 ARF1 CA2 COX5B ECI1 EEF1B2 EPRS1 GRHPR HPGD HSP90AB1 IDH2 LAMP1 P4HB PA2G4 PDLIM5 RACK1 RPN1 SEC61A1 SLC25A6 UBE2N YWHAB
Column: diagnostics-10-00655.nxml--Symbol
Caption: progression was observed for 25 proteins (i.e., 23 positively correlated and 2 negatively correlated; **Table 3**)  List of differentially abundant proteins mapped to enriched pathways/hallmarks and associated with Gleason score (GS)Avg. Abundance BPH (±SD)COX5BEEF1B2EPRS1ECI1PDLIM5ALDH6A1SEC61A1ARCN1PA2G4LAMP1RACK1GRHPRP4HBARF1RPN1SLC25A6HSP90AB1IDH2YWHABUBE2NHPGDACACAALDH1B1AKR1B1CA2

Paper: PMC7554904
